Paper: PMC8761742
Gene lists read by software from the paper's tables and supplementary files (Rummagene). Names were converted to human gene symbols, whatever the organism studied; row order is not kept.

Column: Table_2.xlsx-Sheet1-Term
Caption: Among these genes, 392 genes were shown to significantly associate with prognosis prediction ( **Supplementary Table S2**)  The P value of the 392 DEGs calculated by Kaplan-Meier Plotter kmplot.com  Click here for additional data file
Genes (385): A2M ABCA6 ABCA8 ABCA9 ABCB1 ABI3BP ACKR1 ACSL5 ADAMDEC1 ADD3 ADH1B ADH1C ADIPOQ ADRB2 ADTRP AIM2 AKR1B1 ALDH1A1 ALDH1A3 ALOX5AP AMPD1 ANXA1 AOAH AP1S2 APBB1IP APOBEC3G APOC1 ARHGAP15 ARHGAP30 ARHGAP9 ARL4C ATP8B4 AXL BACH2 BANK1 BATF3 BBOX1 BCL11B BMP6 BTK BTLA C1S C3 C3AR1 C7 CALHM6 CARD6 CAV2 CCDC80 CCL11 CCL13 CCL19 CCND2 CCR2 CCR6 CCR7 CD180 CD19 CD1C CD1E CD2 CD200 CD247 CD27 CD28 CD33 CD37 CD38 CD3D CD40 CD48 CD5 CD53 CD69 CD74 CD79B CD84 CD96 CDO1 CELF2 CFH CFI CH25H CIDEA CLDN1 CLDN14 CLEC10A CLEC2B CLEC4A CLIC2 CLIC5 CLIP4 COL6A6 CORO1A CPNE8 CPVL CPXM1 CPXM2 CPZ CRTAM CST7 CTHRC1 CTSG CXCL11 CXCL12 CXCL2 CXCR3 CYBB CYP7B1 CYTIP DCN DENND1C DEPP1 DERL3 DHRS9 DNASE1L3 DOCK2 DOK2 DOK5 DPEP2 DPT DSE EDN1 EGFL6 EGR2 EMILIN2 EMP3 ENPP2 ENTHD1 EOMES EPYC EVI2A EVI2B FABP4 FAM20A FAM78A FAS FASLG FBLN2 FCRLA FGL2 FMO3 FPR3 FREM1 FSTL1 FYB1 FYN G0S2 GAB3 GBP1 GDF10 GEM GFPT2 GIMAP1 GIMAP2 GIMAP7 GIMAP8 GMFG GNG2 GPNMB GPR171 GPR18 GPR34 GPR65 GPX3 GYPC GZMH GZMK HAVCR2 HCLS1 HLA-DPB1 HSD11B1 HSD17B11 HTRA4 HVCN1 ID4 IDO1 IFFO1 IGF1 IGFL2 IGSF6 IKZF1 IL16 IL18R1 IL18RAP IL1B IL21R IL33 IL6 IL7R IRAK3 ITGA4 ITGB2 ITK ITM2A JAML KCTD12 KIT KLHL29 KLHL6 KLRB1 KLRD1 KLRF1 LAIR1 LAIR2 LAX1 LCK LGALS2 LGI2 LILRA4 LILRB1 LIX1L LPL LRRC8C LRRK2 LSP1 LTB LY86 LY96 LYVE1 LYZ MDFIC MEF2C MEOX1 MEOX2 MFAP4 MFNG MILR1 MME MMP1 MMP7 MNDA MOXD1 MS4A1 MS4A4A MS4A6A MSC MSR1 NAPSA NCF2 NCF4 NCKAP1L NLRP3 NME8 NNMT NPR3 NXN OTULINL P2RY10 P2RY12 P2RY13 P2RY14 PALM2AKAP2 PARVG PDCD1LG2 PDGFRA PDPN PI16 PID1 PIK3CG PLA1A PLA2G2A PLAC8 PLAU PLAUR PLCL2 PLEK PLEKHO2 PLXNC1 PNOC POU2AF1 PPP2R2B PRDM1 PRKCB PSTPIP1 PTGDS PTGER2 PTGER4 PTGIS PTPN22 PTPRC PVRIG RAB33A RARRES1 RARRES2 RASGRP2 RASSF9 RCSD1 RFTN1 RGL4 RGS13 RGS18 RHEX RIPOR2 RNASE6 RSAD2 RSPO3 RUBCNL RUNX3 S100A4 S1PR4 SAA1 SAA2 SAMD3 SAMD9L SASH3 SCARA5 SELE SELP SELPLG SEMA3A SERPINE2 SERPINF1 SFRP1 SFRP4 SGK1 SH2D1A SIT1 SLA SLAMF1 SLAMF7 SLC1A3 SLC7A7 SLC9A9 SLCO2B1 SLFN11 SLFN12 SNAI3 SOD3 SPP1 SRGN SRPX STAP1 STAT4 STK17B STX11 SUCNR1 SV2B TAGAP TASL TBC1D10C TBX21 TEX11 TFEC TGFBR2 THEMIS2 TIAM2 TIMD4 TLR10 TLR3 TLR4 TLR7 TLR8 TMEM100 TMEM140 TMEM200A TMEM255A TNFRSF17 TNFRSF1B TNFSF11 TNFSF13B TNMD TOX TPK1 TPO TRAT1 TRIM22 TRPV2 TSHZ2 TSPAN2 UBASH3A UBD VAMP5 VAV1 VEGFD VIM VNN2 VSNL1 VSTM2L WDFY4 WIPF1 XCL2 ZBED2 ZEB2 ZNF683

Column: Table_3.xlsx-Sheet1-HF-DEGs
Caption: from both the TCGA database and Kaplan-Meier Plotter kmplot.com website ( Table 2 ; **Supplementary Table S3**)  The P value of the 55 HF-DEGs calculated by R and Kaplan-Meier Plotter kmplot.com  Click here for additional data file
Genes (54): ACKR1 ACSL5 ADD3 ATP8B4 BTK C3 C3AR1 CCL11 CD40 CD69 CST7 CXCL2 DOCK2 DOK2 DPT EMILIN2 ENPP2 FASLG FGL2 FPR3 GBP1 GIMAP2 GIMAP8 GPR171 GZMH HAVCR2 HSD11B1 HTRA4 IL18RAP IL1B IRAK3 ISYNA1 MDFIC NCF4 P2RY12 PLAUR RARRES1 RASGRP2 RGS18 RUBCNL SAMD3 SASH3 SLC7A7 STAT4 SUCNR1 TASL TLR10 TMEM100 TNFRSF17 TRIM22 TSPAN2 VAV1 VEGFD WDFY4
